Paper: PMC8719084
Gene lists read by software from the paper's tables and supplementary files (Rummagene). Names were converted to human gene symbols, whatever the organism studied; row order is not kept.

Column: 2020_267500_BRAUN_TABS4_SUPPL.xlsx-Tabelle1-Unnamed_1
Genes (353): ARHGEF28, GPR141, BRME1, SALL4, TPBG, LRRC14B, BAIAP2L1, MYO18B, ESRP1, GCM1, LNX1, ARHGEF17, ZNF683, CDC50B, SLCO1A2, HACD1, COL11A2, RAP1GAP, BNC2, CSH1, ATP2C2, DOK5, IFITM5, APLP1, PDIA2, IGFL2, CFAP43, LIN28B, SPINT1, GRHL3, LRRC49, GLP1R, PLA2G2C, PDCD1LG2, CCL5, PAWR, CD244, LRIG3, SLC52A3, SMOX, HOXA1, AHRR, ZSCAN9, LAMA3, FA2H, MCOLN2, FHDC1, PLEKHG4B, TCEAL2, IFNB1, PBX1, EGR2, SLC7A3, BOK, PTGFRN, SLC16A9, GRHL2, UTS2, TTLL10, CDCP1, PPP1R14D, LSR, ARFGEF3, PGBD5, DPPA4, ZNF618, SFN, OBSL1, ADGRG1, TMEM108, SPAG4, LUZP1, TTC38, RBM11, EPHB4, SCN2A, EPCAM, ARHGEF10, MAP3K21, PLS3, LGALS4, VSIG4, KDF1, DTHD1, SIAE, SLCO4C1, AMPH, SH2D1B, CYP7B1, ABCB11, RANBP17, SEMA3D, FRMD6, GGT5, ZBTB46, EXPH5, CLDN1, ZNF521, PRSS35, WDR97, JAKMIP2, CA9, ENTPD2, PKP3, RAPGEF4, LHFPL6, CCL25, TMPRSS11E, PRKD1, ASCL2, MAP7, STRA6, SPRY4, HEYL, SIAH3, KASH5, CDH2, CDH10, SYPL2, FOXA1, FGFBP2, EMID1, COL20A1, CCDC187, CADM2, AP1M2, BCAM, ZSWIM6, GZMH, CCDC33, CLDN7, TEX15, RHOU, ARHGAP23, GLI3, MST1R, USP43, DKK4, TRPM2, THY1, RHOBTB3, FOXI2, JUP, MUC12, SCN3B, LAMC2, KCNT1, TSKU, SLC25A27, EPHX3, SORCS2, NXN, TJP2, TMC2, F2RL1, RASSF8, KIAA1217, GPR55, PLEKHG7, M1AP, LGR6, BSPRY, SERPINE2, TNS4, FAM131B, S1PR5, TNNI3, NPBWR1, GJA1, TNFRSF9, RUNX1T1, C1orf74, ARHGEF16, CD70, CTTN, MYCN, FCRL6, LPIN3, GDF7, TRIM17, ETV5, TCP11X2, RAB15, PTPRM, SPRY2, TSHR, EFNA5, KIF26B, FRAS1, GAS6, DNAI3, B4GALNT3, SMAD9, PDE3A, VCAM1, COL26A1, MEIS2, ITGAD, ALCAM, MUC4, PPP1R9A, PAM, UBE2K, KCNK9, RHBDL1, ANK2, DNM3, CAVIN1, EVC2, MAOB, CADM1, GAD1, IRF6, HOOK2, NPY, TMEM47, ROBO1, NRXN3, GHSR, KRT8, C2CD4C, ISL2, AFAP1L1, MAMLD1, MAP2, PRF1, NCCRP1, CABLES1, CBLN2, MARVELD2, CSAG3, ME1, CSAG2, EPHX4, HTR2B, PLXNA2, ANKRD24, TMPRSS4, SLC24A2, MARVELD3, TMC5, TAS1R1, CLTRN, OSTM1, LRRC32, ADH1C, TPRG1, DHRS7C, SDK1, NPTX1, KIF5C, TBX1, ERBB3, CDK14, GNA14, NLGN4X, PPP1R2C, MUC1, NKG7, FCRL3, CDH1, FAT4, TMEM179, SLC8A2, TMEM125, PPARG, MGAT5B, PDGFRB, RNF150, DSG2, C1orf210, IGFBPL1, TENM2, TEX11, PTK6, ATRNL1, PRG4, MANSC4, SH2D3A, CMTM4, ADAM12, WNT8B, DLGAP2, PDZRN3, XDH, GRIK2, C1orf21, IL7, GPRC5C, GABRD, DDX4, SOX7, PLXNB3, RAI2, DDR2, ADAD2, RTBDN, CCNA1, KIF19, CHSY3, CA8, TULP4, KCNQ3, TMPRSS11F, ACP5, PRR5L, TIAM2, KLHL4, TFCP2L1, FAM9C, PAPPA, RGS11, KIRREL2, KCNK1, CX3CR1, RCAN2, RIPK4, SLCO2A1, CLIC3, SLAMF7, PRSS23, TNC, MYT1L, FLNC, PLLP, ADRA1A, PELO, LIAT1, H4C8, FAM163B, SELENOP, WSCD2, DDR1, SYT6, PITX1, JCAD, SYT11, HOXC4, PEG3, TAGLN3, FOXD1, PDE7B, PROZ, PURG, SPINT2, AASS, HCAR1, CDC42BPG, LDB2, NIN, PCP4L1, GALNT13, EVC

Column: 2020_267500_BRAUN_TABS5_SUPPL.xlsx-Tabelle1-Supplementary_Table_5_Differentially_expressed_mRNAs_comparing_T-PLL_cases_n_48_to_age-matched_healthy-donor_derived_CD3_pan_T-cells_n_6
Genes (939): SOAT1, SCARF1, MRFAP1, GRB7, NTRK2, ZNF385D, RASA2, EPHB2, CCNDBP1, PCYT1A, ZNF675, CXCR4, TNFAIP8, CR1, NEDD4, CD300E, PIK3CB, RSPH3, RTN4RL1, TMEM39B, MPZL1, IL18RAP, ZNF155, RBL1, NRG1, INAVA, PTGES, ZNF564, CATSPER1, PPCDC, ADGRL1, RPP25, SGCD, THEM6, F2R, DNAJB14, DNAJC18, MEFV, NADK, PLBD1, LILRB3, CRLF3, ST8SIA6, EPHX1, MNS1, DNASE1L3, LOX, SGMS1, SOWAHD, LOXL3, DUSP9, IGSF6, RBM24, ZNF233, FPR2, ANKS1B, OLIG1, RNF38, GATA2, ARHGAP32, SPAG4, DDX6, HDHD5, BYSL, MTUS2, RNF135, DGAT2, SEMA3G, CALY, SLC31A2, CXCR3, FCGR2A, BRDT, STAB1, TRIM23, CLN6, LRRC25, CELSR2, ADPRM, ARHGEF40, PLXNB2, CAMK1, LOXL4, ESRP2, FAM20C, RILP, MTRFR, RTN2, TRMT10C, ITGB8, VNN1, WNT1, GGA2, DMRT2, PTAFR, CCDC186, ERG, CFAP97D2, LPIN3, WWC1, GRK2, DNM1, MECOM, TRPM2, SDC3, BCL9L, ROGDI, SLC11A1, SRPRB, CD34, CTLA4, RNASE2, CUEDC1, ZNF697, CDK2AP2, SCAND3, STK17B, SETD1B, RO60, CDC42SE2, NFE2L3, TGOLN2, RENBP, SPINT1, CCR1, SIRPA, CHST15, SLC22A3, SLBP, PFKFB4, SLC5A2, PRKG1, MIOX, UACA, SPMIP6, NDST1, RPS6KA6, KCNA2, IL17RB, AKAP5, RABGAP1L, TRPM4, CASR, IL17A, WAC, MTSS1, LTBR, MYO1E, MXRA8, SLC43A2, TPD52L2, IRX5, ASF1A, NPR3, PRLR, SYT11, HP, CHPT1, TCAF2, AIF1L, ADTRP, CD300C, RYR3, CNNM3, METTL2A, RNF4, ZFYVE21, GTF2E2, KCNJ11, RGS14, OLFM1, IRAK3, BCL7A, MPDZ, CLIC4, LGALSL, SPR, ZDHHC23, SNX24, YIF1A, SESN3, TEX101, DLX3, METTL1, VENTX, F12, PID1, ZDHHC6, RIN1, MELTF, MARCO, MRPL41, GCSAML, LETM1, RIOK3, RAB25, ATP6V0A1, CRHBP, RBM38, ISG15, FFAR2, SLC25A28, PROM1, PARD3B, STK17A, CSF3R, TAMALIN, MAFB, MTARC1, MFSD2A, FGFRL1, SLC15A3, LRP5, TREM1, IL5RA, PTGER3, RNF212B, SH3RF2, CR1L, BUB3, ZNRF2, EOGT, JRK, ADGRA2, GAS2L1, ANXA7, LILRA5, ZC3HAV1L, ASGR1, FMNL1, SYNGR3, KCTD21, RNF17, LILRB4, ARPP21, IL21R, STPG1, ASGR2, EVI2B, TPSB2, DUSP6, NDST2, PRR15, MS4A7, SGTB, RBP7, CNGA1, MYCBPAP, AP1M2, BANK1, P2RY2, PRSS16, DENND6A, XCL2, SMAD7, RPP40, HGH1, CFAP36, IL31RA, GPR162, RIC8A, PLXNB3, PRRT4, LRRN1, ADM2, DYNLT3, CNEP1R1, IL21, SKIDA1, PCP4L1, PCIF1, NUTF2, FHIP2A, ELAPOR1, CAMKV, CXADR, MBD5, IPO13, TAL1, CLIC5, ZFP64, GLT1D1, CNOT6L, HYAL4, FXYD7, CDKN2C, BAALC, KRAS, PLEKHA2, SRD5A3, KLHL31, NUCKS1, BBOF1, KLHL14, AMER2, MADD, SPRYD7, PDCD2L, KSR1, VWA7, EPHB3, ALDH3B1, HILPDA, MAPK10, CYP1B1, PFKFB2, CYLD, IL1RN, ARF6, TMEM170B, P2RY8, CGAS, DLG4, MARCKSL1, GRIP2, RNF208, BFSP2, CXCR6, KDM7A, NHERF2, ZFHX3, ARHGAP24, IDO2, CD200, ZCCHC18, NAGS, NCF2, SECTM1, AASS, B3GNT3, ALG9, RAB33A, PTH2R, IREB2, ETFRF1, PTPRF, C12orf42, FCAR, OR2L2, S100A8, ODAD1, MPP1, MS4A4A, NUAK1, CNTNAP3, EHD2, VIP, OLR1, RPF2, CCPG1, WRNIP1, TADA2B, SSBP4, ASIC1, TLN2, CDK15, ITGA5, TAB2, EBF1, S100A9, LYPD4, TLK1, DENND3, PGM3, RS1, ELF1, MS4A2, SIM1, TP53AIP1, TOB2, FOLR2, SPMIP8, VCF2, ACVRL1, SMIM24, CCR8, MTCL1, PDZD7, ZSCAN31, MAN2A1, SPI1, XCR1, SORBS1, UNC13B, SAMD15, ABHD13, C21orf91, CSTA, MAGED2, SELENOM, IL33, TP53I3, FCRL2, ITPRIPL1, CLEC9A, TNFSF15, CCDC141, GPR75, SAC3D1, TNFAIP2, RAB36, SGMS2, OSCAR, PLCH2, CA10, COP1, SMIM1, PMCH, AP5S1, CDV3, BZW2, TIGIT, MPL, SKIL, SUSD4, HOXA9, PHF10, CYB5A, MRAS, SLF1, PRMT5, PDE4B, MS4A14, NCAPG2, STAT4, TLR4, NXPH4, CGRRF1, CLEC4E, CXCL1, CYC1, UGDH, HPGDS, CLEC7A, KIF5C, LDB1, ABCA9, LILRA1, CD84, GIPR, C12orf75, NIBAN3, EBI3, CIMAP3, CENPS, NPAT, APOBEC3B, WNK2, CD14, DOLPP1, HNMT, TRIM45, KPNA5, CCSER2, TLR8, ADAP2, CD24, ZNF365, CCDC188, ACACB, CIPC, HDC, FN1, FADS2, GMIP, SCARF2, PGF, HCFC1R1, IFT22, ZNF687, RAP1GAP2, FCRLA, TMEM125, AKAP7, GRAMD1C, CD19, ZNF473, RFTN1, HCK, DEGS2, CPA3, NSUN7, CYP27A1, CCT5, C6orf132, PRAM1, BPGM, MARCKS, S100A12, SMIM43, WLS, RETN, RAB30, GPR65, SCAF11, PIK3IP1, CADM1, ANKRA2, MNDA, TMED3, LRG1, TNFSF13, CDH9, SOS2, NSMCE1, RNF144B, TGFBR2, CDK2AP1, RGS1, RRP12, GJB6, RFX3, FBN2, CLBA1, CAMKK2, SMPDL3A, TMEM45B, MITF, TYROBP, NLRC4, INPP5D, EXOSC5, TDRD15, SLC46A2, PLEKHA7, CREB5, HBEGF, GPER1, TRPV4, C19orf38, HRH4, VGLL4, PDK4, THOC6, EDARADD, EPHX3, TUNAR, CNTNAP1, LILRA6, NIBAN1, SPMIP5, CLEC5A, BSN, KCNE3, RFFL, FXYD6, EEPD1, TUBB6, FCRL5, STING1, HCAR3, TMEM150B, LMTK3, PTX3, S1PR1, SARAF, ZNF43, C5AR1, APOBEC3A, PYGO1, PPP1R16B, VCAM1, RASA3, GLI1, GYG1, GNLY, KIF13B, PANK1, EMG1, MAP2K7, FOLR3, PTRH1, ZNF486, CTHRC1, MYCT1, RBPMS, PRELID2, DOK2, TLR2, FCER1G, HMOX1, AFMID, SLC29A1, FBP1, NFAM1, CDA, SRSF8, FLNC, MANEAL, SCML1, BSPRY, SLC25A53, SC5D, WDR89, SYN1, NRP2, CALN1, CD163, OSBPL10, NOLC1, TNFSF12-TNFSF13, NT5DC4, NID1, GPNMB, CP, RUSC2, CLEC4D, GADD45A, OPLAH, ENPP3, VASP, B4GALT2, ZNF101, GJC1, CRTC2, CD22, DPY19L1, GM2A, PHLDB1, CTSD, HABP4, PTPN3, MAP6, MPP2, ZNF704, CTNNA3, STX1B, MVK, RNF125, ZC3H6, ANP32E, TPRG1, TRIM49D1, SPOPL, FAM151B, RGS13, CLEC12A, RGL4, PYGL, PRPH2, CEP120, SLC37A2, SERPINA1, SHTN1, CDIP1, CDC42EP1, PTGDR2, HAUS3, OPA3, HERC3, GRN, CCNI2, MTERF3, MMP28, RCHY1, SIGLEC14, BAZ2A, ZNF727, ABCD1, SVIP, SIGLEC9, TMEM51, CD1D, SLC6A9, CEP128, SYT17, KMO, MYL12B, THAP8, LIPN, SYNE1, CHDH, TPSAB1, CTC1, SYCE1, FOXO1, GNPDA2, FYN, TRPC1, MARCHF3, BFSP1, FGD1, SAMSN1, PLCB4, LMBR1L, GPC5, JUP, CRACD, CFD, ZNF800, IFT81, RBM47, EXOSC4, PRRG2, CNR1, POLR1G, PALD1, CEACAM3, CD300LF, IQSEC1, YBX3, LILRB2, KLF12, EDC4, EOMES, ZNF506, LINGO3, EMILIN2, CFP, RAB6B, DYRK1B, RAP2C, PHLDB2, CCDC149, LEPROTL1, HK2, GLCCI1, DNTT, NAA50, DDR1, TMEM176B, NUGGC, INSR, IL33R, ADAMTSL4, CSKMT, HOPX, CREB3L4, WIPF1, PACSIN3, SEC14L6, CYP4F3, RIN2, TNNT1, APBB1, FCER2, TXLNA, ACHE, TMCC2, TOR2A, CNBP, PYCR1, SHROOM1, PCDHB14, MAN1C1, IGFBP5, TTN, NLRP12, KLRG1, NLE1, SEMA5A, RNASE6, PMFBP1, TCN2, COPRS, PTGIR, CCDC28B, MAST1, HK3, GRAMD1B, CSF1R, FCGR1A, CAMSAP3, PCDHB10, RPH3A, HYAL2, VAV3, AP2S1, GASK1B, STEAP4, TCL1A, TBC1D2B, CTBS, CCNH, CNTNAP3C, SPOCK2, DOK3, OTUB2, AQP9, FDX1, ANK1, TRIT1, POP1, MAOA, FCN1, BPI, ESRP1, SLC7A7, FGFR2, PIANP, MTCL2, CORO1B, CR2, ARHGEF10L, IFT140, NUDT14, NEGR1, PLEKHH1, CDKN1B, PDE6G, WNT2B, DCN, CNRIP1, KLRC2, MROH6, PRKCG, SNRNP27, CDR2, PTPN13, PGD, DUSP4, MS4A6A, NXPE3, DMXL2, ZBTB4, IGLL1, CRYGD, KCTD9, ZNF791, CLMN, IER3, NLN, FPR1, TNNT3, LRRK2, CYTL1, TMEM121B, JADE3, SLC39A4, WDR12, ADM, PLEKHO1, MATCAP2, NSMCE3, PLA2G7, GRINA, DUSP3, IFI30, PDIA5, TEDC2, ANKRD30B, SLC25A33, CDCP1, CHMP7, SYPL1, BOP1, TRIM49D2, FOSL1, FANK1, RAPGEF6, LILRA2, TBX21, CYBB, PJA2, HDX, ZNF770, CD36, SIRPB2, CCDC50, ERCC5, DLGAP3, ZFP36L2, MYC, DCAF4, BIRC2, ABHD17A, S1PR3, TMEM176A, GPR174, LPAR1, PTPN7, CHRNB1, TARBP2, PIK3R1, MAK, TENM1, HNRNPLL, MAP3K5, LDLR, ARMCX4, OPA1, PJA1, YIPF5, DGAT1, WDFY3, PUS7, KCND3, CCAR2, LRIG1, APH1B, LRP3, SCD, BRSK2, GFPT2, KCNH8, SCUBE3, FAM81A, MAPK13, OAF, ZNF430, SIGLEC1, NOVA1, PRSS57, PEAK1, TFEB, SFXN1, C1QA, DENND10, HMGA2, RTN3, ZDHHC9, MILR1, MED21, SH3PXD2B, PPP3CC, PAX5, OPN3, TBK1, SORT1, EPOR, LY6E, ZNF467, CIBAR1, IL12A, VCAN, TNFRSF10C, TMEM62, ITPKC, SPHK1, MPZL2, KLHL13, MAP1A, FOXO6, TMEM72, SGSM1, NKAIN2, MSL3, ISOC2, MARVELD1

Column: 2020_267500_BRAUN_TABS5_SUPPL.xlsx-Tabelle1-Unnamed_1
Genes (938): HCFC1R1, SLC46A2, YIF1A, AQP9, GTF2E2, TMEM62, IGLL1, CSF3R, CASR, SPMIP8, CLEC9A, LETM1, CYC1, SPMIP5, PHLDB1, PRELID2, PJA2, DPY19L1, RPS6KA6, PTPN13, ZDHHC9, STING1, GRINA, RASA3, STK17B, SORBS1, ADAMTSL4, DENND10, ELF1, SFXN1, ANK1, TNNT1, DNTT, PLEKHA2, DLG4, CCR1, CFP, GIPR, ASIC1, CXADR, GLT1D1, PDK4, RBL1, KCNA2, BSN, CA10, DMXL2, LPAR1, RNF17, S100A12, MXRA8, CCDC141, TXLNA, GRIP2, OLFM1, IL1RN, OLR1, IRX5, KLHL13, CNNM3, SIGLEC14, EPHB2, RAP2C, GPR174, TAL1, CCDC149, SOS2, PLBD1, SH3RF2, GCSAML, RIN1, TMCC2, RAB36, SIRPA, KDM7A, UGDH, TRPM2, CD19, GPNMB, MAP2K7, PROM1, TFEB, FLNC, PLCB4, THEM6, BAZ2A, CNTNAP1, STAB1, GM2A, ELAPOR1, NLN, CHDH, PMFBP1, NDST1, TRPM4, LDLR, FOLR2, FOXO6, IER3, RAB25, RFFL, ENPP3, CALY, TGOLN2, HOPX, LPIN3, ACACB, KLRC2, PRAM1, VCAM1, PLA2G7, IFT140, CDV3, CTC1, DYNLT3, JUP, MS4A4A, MAP3K5, NT5DC4, IL21, MPZL2, PDE4B, GPR75, TREM1, SLC43A2, SPRYD7, SKIDA1, ZC3HAV1L, SCD, MS4A14, RPF2, P2RY2, TNNT3, MYO1E, MAK, SOAT1, KCTD9, PPP3CC, ZNF101, GJC1, TNFAIP2, INSR, SLC25A33, CLN6, GAS2L1, PRKG1, WLS, FCAR, F12, IL17RB, FDX1, SKIL, CNTNAP3, PRR15, GJB6, PRSS16, IL5RA, TRIM45, LRRC25, SIGLEC9, SLC11A1, KCNE3, SAMD15, GNPDA2, ZNF43, ZNF473, MTRFR, MAST1, AKAP7, HP, CD84, TLR8, LRP3, HOXA9, HDX, IL12A, MNDA, DGAT1, CD34, MADD, TRIM23, C19orf38, SYNGR3, SRPRB, TTN, PTRH1, LRRN1, NPR3, BRDT, OTUB2, CD300LF, PFKFB2, SMIM1, ZNF365, HCAR3, PRRG2, ZDHHC23, BRSK2, CXCL1, GRN, CYBB, MEFV, DUSP9, NUCKS1, CDKN1B, CCNDBP1, EHD2, NUAK1, CYB5A, MATCAP2, MED21, CNEP1R1, ASGR2, ARHGEF10L, OPA3, CDH9, CTHRC1, RBPMS, CYP4F3, TMEM121B, CP, FFAR2, HNMT, KLF12, GRAMD1C, AKAP5, TUBB6, ZNF385D, EPHX3, FN1, AFMID, CADM1, KCNH8, PUS7, HAUS3, MARCO, MROH6, IL31RA, CCNI2, KCNJ11, CELSR2, PCYT1A, C21orf91, APOBEC3A, RSPH3, PTGER3, SCUBE3, SYT17, MTERF3, RNF212B, FMNL1, SH3PXD2B, IL18RAP, PRMT5, ADM2, CRACD, RBM47, B4GALT2, ARMCX4, MYCT1, NLE1, SOWAHD, APOBEC3B, FCER1G, ERG, HDC, CGRRF1, CD300E, ARF6, GRB7, PLCH2, WAC, CDK2AP2, RAB30, BPGM, EOGT, CAMKV, NSUN7, FAM20C, NCF2, CAMKK2, SIM1, ZNF506, TBC1D2B, LILRA5, DNAJB14, SMIM43, DDX6, STK17A, RNF208, SCAF11, NEGR1, ZNF675, RFTN1, MAPK13, S100A8, CPA3, MAFB, CTBS, CSF1R, MAPK10, KLHL31, PCDHB10, CNRIP1, OSBPL10, ZFP36L2, CLEC5A, KCTD21, IL33R, SVIP, AASS, SEMA5A, SLC15A3, TRPC1, XCL2, PID1, COP1, ANKS1B, LEPROTL1, TRIT1, IDO2, METTL2A, PTH2R, TENM1, MTARC1, PHLDB2, ST8SIA6, RIOK3, HYAL2, TEDC2, SYCE1, GPR162, KSR1, MARCKSL1, MRFAP1, FBN2, NEDD4, SLC39A4, HABP4, GPER1, GYG1, HCK, MVK, ITGA5, KCND3, NRP2, MTUS2, RIN2, EMG1, SDC3, RUSC2, CTSD, ZNF800, CDA, OR2L2, ZNF770, TAB2, PDIA5, C12orf75, ADGRL1, PCDHB14, YBX3, MYL12B, NIBAN3, RGS13, MITF, TIGIT, PRPH2, LOXL3, MAP1A, LILRB3, TPRG1, GADD45A, SLC6A9, PFKFB4, PTPN7, PRLR, EOMES, CCDC50, BSPRY, ZNF687, MSL3, IFT81, TLK1, EPHB3, HERC3, POP1, SNRNP27, MMP28, EBI3, GPC5, WWC1, PDCD2L, SCML1, PLXNB2, SC5D, GPR65, LOX, MPDZ, CYTL1, MTSS1, RYR3, UNC13B, RGS14, SYNE1, TMEM150B, CLEC4E, VENTX, HBEGF, AMER2, ADGRA2, CD1D, ANXA7, LILRA2, WNT1, GGA2, IGSF6, TNFSF13, LDB1, NFAM1, SLC7A7, SHTN1, JRK, TLN2, CFAP36, DGAT2, SYN1, FANK1, PDZD7, OPLAH, PYCR1, CFD, FOSL1, F2R, TRMT10C, ZNF727, BAALC, DENND6A, RFX3, CD24, MPL, MARVELD1, ITPRIPL1, MYC, TNFRSF10C, MS4A6A, SEC14L6, EEPD1, FCRL2, TMEM39B, IPO13, PTGES, MRAS, LIPN, RPP25, CCAR2, MPP2, VASP, ABHD17A, TRPV4, LMTK3, MECOM, LY6E, INAVA, RABGAP1L, RNF144B, SLC29A1, WDR89, ZDHHC6, PAK6, AP1M2, ASGR1, KPNA5, NRG1, DUSP4, HRH4, CEP128, RETN, NXPH4, POLR1G, CSTA, TOR2A, TRIM49D1, CNOT6L, IL17A, LINGO3, DYRK1B, MARCHF3, CIBAR1, FGFRL1, SLC37A2, ITPKC, DNAJC18, CDKN2C, FADS2, GFPT2, PRSS57, WDR12, WIPF1, ISG15, SMAD7, VCAN, ZFHX3, CD163, IL21R, CLEC7A, BFSP1, CORO1B, PYGO1, CXCR3, RS1, CHRNB1, CD14, GMIP, SYPL1, CLIC4, FHIP2A, RAP1GAP2, FOXO1, PLXNB3, RRP12, CIPC, ZC3H6, CYLD, LTBR, ALG9, ESRP1, GRK2, CD22, ANKRD30B, STAT4, S100A9, PGF, ZNF564, OAF, SGTB, ZNF430, KLHL14, WNK2, CENPS, SGMS1, GNLY, SSBP4, PCIF1, NADK, CHPT1, RNF125, ODAD1, CD300C, ALDH3B1, RCHY1, TYROBP, HK2, HILPDA, SUSD4, RNASE6, CAMK1, CSKMT, ADM, FGD1, TUNAR, CCNH, TCN2, NOLC1, CATSPER1, LILRB4, TBK1, CDCP1, FBP1, SRSF8, MIOX, ESRP2, SPHK1, LRP5, CNBP, MAN1C1, NXPE3, ARHGAP24, MTCL2, OPA1, MAGED2, RGL4, SPOPL, NUDT14, MNS1, SPR, BCL7A, SEMA3G, BBOF1, CXCR4, INPP5D, DUSP3, CCR8, CRTC2, PEAK1, ACHE, FAM81A, BZW2, NUTF2, MRPL41, CEP120, NOVA1, ARHGAP32, DLX3, SPMIP6, IL33, RBM24, MILR1, SAMSN1, SPINT1, DNASE1L3, KRAS, CYP1B1, IREB2, SELENOM, LOXL4, ZNRF2, NSMCE1, CYP27A1, MAN2A1, SRD5A3, CCDC28B, PRRT4, SCAND3, IRAK3, SLBP, NAA50, ZNF155, HNRNPLL, CTNNA3, BCL9L, ATP6V0A1, TPSB2, CLMN, DDR1, RAB33A, ANKRA2, CCT5, TCL1A, TBX21, FCRLA, AP5S1, FPR1, STEAP4, TMEM176A, DLGAP3, HDHD5, FXYD6, PTPN3, CEACAM3, TNFAIP8, DENND3, KMO, SGCD, JADE3, NHERF2, PLEKHH1, DMRT2, FYN, RTN3, PAX5, VIP, CNR1, ETFRF1, FCER2, DOK2, DCN, CD200, MS4A2, CNGA1, AP2S1, HPGDS, EXOSC5, LMBR1L, ZNF697, CALN1, LRIG1, RTN4RL1, TLR4, TMED3, RTN2, PYGL, TEX101, TMEM176B, SHROOM1, MPP1, TDRD15, C5AR1, RPH3A, MTCL1, ZNF486, NLRC4, PIANP, RENBP, SMPDL3A, KIF5C, SCARF1, PPP1R16B, SPI1, PLEKHA7, TOB2, PTAFR, NUGGC, RNF135, YIPF5, EMILIN2, TLR2, LRG1, TMEM45B, ADAP2, THOC6, ITGB8, TMEM125, CCPG1, CR1L, CR2, ZNF791, WRNIP1, FXYD7, LILRB2, BIRC2, LILRA1, VWA7, MBD5, RBP7, NCAPG2, EVI2B, IGFBP5, NKAIN2, SESN3, MS4A7, PDE6G, TPSAB1, HYAL4, UACA, CREB5, LRRK2, CDR2, CAMSAP3, SERPINA1, TGFBR2, ZNF467, PANK1, STX1B, PRKCG, STPG1, ACVRL1, CDIP1, SAC3D1, DNM1, ARHGEF40, ZFP64, DCAF4, HMGA2, BANK1, S1PR1, NSMCE3, CHN2, CTLA4, THAP8, FOLR3, FCGR1A, ROGDI, RAPGEF6, ABCA9, CLIC5, RO60, NPAT, BFSP2, WNT2B, PIK3CB, KLRG1, LGALSL, TMEM51, SIRPB2, SLC25A28, PALD1, ANP32E, NLRP12, SIGLEC1, BPI, IFT22, DOK3, SYT11, AIF1L, MARCKS, CCSER2, NID1, RNF38, CR1, FPR2, ABCD1, DEGS2, XCR1, PTGIR, RILP, ZNF233, SPAG4, RNASE2, EPOR, C6orf132, MAOA, C12orf42, CREB3L4, CD36, MPZL1, KIF13B, TARBP2, ADPRM, EPHX1, TP53AIP1, CDC42SE2, CRHBP, RASA2, PPCDC, TNFSF15, ZBTB4, FCRL5, SLC5A2, GLCCI1, VAV3, CLBA1, VNN1, SGSM1, CDK2AP1, LILRA6, PARD3B, SCARF2, OPN3, EDC4, CLEC4D, TMEM72, MYCBPAP, CCDC188, SLC25A53, SNX24, PTPRF, SPOCK2, RNF4, SLC22A3, PGM3, CDC42EP1, APBB1, S1PR3, PIK3IP1, VGLL4, ADTRP, PIK3R1, HK3, COPRS, RPP40, BYSL, EBF1, RBM38, MANEAL, ARPP21, SLF1, IFI30, MAP6, ZNF704, DUSP6, TMEM170B, TRIM49D2, CDK15, TADA2B, BUB3, CRYGD, C1QA, HGH1, EDARADD, ERCC5, METTL1, PHF10, SETD1B, SMIM24, NFE2L3, CHST15, NIBAN1, GATA2, OSCAR, LYPD4, ASF1A, RGS1, FCN1, RAB6B, TCAF2, ABHD13, CHMP7, SARAF, FCGR2A, NTRK2, NAGS, FGFR2, PTX3, GLI1, ZFYVE21, MELTF, EXOSC4, SORT1, CLEC12A, MFSD2A, TPD52L2, GRAMD1B, SGMS2, TP53I3, CRLF3, ISOC2, RIC8A, OLIG1, IQSEC1, HMOX1, VCF2, ZCCHC18, DOLPP1, PMCH, GASK1B, P2RY8, PGD, WDFY3, CGAS, CXCR6, SECTM1, CCDC186, PLEKHO1, FAM151B, APH1B, ZSCAN31, PCP4L1, PTGDR2, TAMALIN, CUEDC1, CIMAP3, BOP1, PACSIN3, B3GNT3, SLC31A2, NDST2, PJA1
